Paper: PMC11005436
Source: Rummagene, which extracts columns of genes from supplementary tables. Genes are given as human symbols even where the study used another organism, and not in the table's order.

Column: mbio.02222-23-s0003.xlsx-Sheet1-Gene; mbio.02222-23-s0004.xlsx-Raw_data-targetgene; mbio.02222-23-s0004.xlsx-Processed_data-targetgene
Genes (120): UBR5, BIRC2, WDR59, RBX1, RNF113A, TRAF3, MIB1, VPS8, SYVN1, IRF2BPL, CXCR4, RBBP6, RNF138, TRIM22, TRIM38, RNF31, NSMCE2, CHFR, MKRN1, HECTD1, UHRF1, CDK9, TRAF5, RANBP2, CBLL1, TRIM26, ARIH2, RNF187, NOSIP, KCMF1, LRSAM1, RNF114, HERC1, UBR7, MAEA, RCHY1, PIAS1, EGR2, PSIP1, RNF126, RNF2, ZNRF2, MNAT1, UBE4B, RAD18, TRIM65, CNOT4, ELOB, CBX4, RBCK1, TRAF7, TRIM33, CBL, RING1, UBE3A, ITCH, HUWE1, RNF40, UNK, PPIL2, UBE4A, HECTD3, ZNF511, MYCBP2, BRAP, UBR2, UFL1, RNF181, ZNF598, RNF20, KMT2D, RNF168, TRIM24, UHRF2, PCGF6, PRPF19, RMND5A, BRCA1, UBE3C, PIAS2, BIRC3, PML, TRIP12, NSMCE1, ZFP91, XIAP, IRF2BP1, BMI1, TRIM25, TRIM56, HERC4, NFXL1, OBI1, RNF169, EGR1, MARCHF6, EGR3, VPS11, TRIM32, TRAF2, TRAF6, HERC5, ARIH1, TRIM5, STUB1, SCAF11, UBR4, RNF214, RNF7, NFX1, RNF5, MARCHF5, VPS18, NEDD4L, IRF2BP2, RNF115, UBR1, RNF213, MKRN2, DTX3L

Column: mbio.02222-23-s0004.xlsx-Raw_data-shortWell; mbio.02222-23-s0004.xlsx-Processed_data-shortWell
Genes (34): MAB21L3, DIO3, NDUFA2, ENPP3, CENPX, F2, CLIC1, C4A, C6, F5, WHR1, UBA7, F8, MSH5, F10, BAG6, C6orf47, F7, C7, C12orf57, CD80, C5, F9, F11, C3, ATP5PF, C2, GPANK1, ARHGEF15, PLEKHM1, F3, DIO2, ACKR2, C9

Column: mbio.02222-23-s0005.xlsx-Clustered_Subnetworks-NodeGeneName
Genes (433): RANBP1, CBX7, CD1C, GTF2F1, RING1, TRADD, POLD1, DFFA, ZMAT5, POLR2A, TESC, CXCR4, SMARCAD1, BANF1, RAC1, NUP85, PSMB8, VTA1, KIF3C, H2AC4, ELMO1, MVB12A, ZFP91, GSN, DLG4, MYD88, ATP6V1H, STAR, DOCK2, PSMA4, TAOK1, PUM2, XRCC4, CBLB, PAK2, MVB12B, BIRC2, POLR2D, CYCS, H2AC6, MAP3K1, SMNDC1, MYH11, TJP2, TAF15, RB1, VPS4A, ITGA5, MATK, CCNH, GTF2H1, NUP50, CTLA4, AP1M1, PSMF1, POLR2I, TAF11, CCNK, CHUK, SEC23A, LMNB2, SLC25A5, NELFB, CHRM5, HCFC1, APOBEC3G, NUP210, IGF1R, NELFE, TRABD2B, TAF6, TAF3, NDC1, GPC4, TCEA1, PSMA8, PSME3, CHMP6, DCLRE1C, TNFRSF1B, TGFBR1, APAF1, ARHGDIB, VPS4B, CCNT1, TAF12, TAF4, CFLAR, VPS37D, FASLG, INPP5B, ERCC3, TBPL1, MAP3K5, PSME2, CHMP3, PSMC5, AXIN2, GTF2H2, FIBP, AKNA, F12, TRAF3, CHMP5, BAG4, CASP8, NDE1, PPIL2, DYNC1I2, MYH13, LMNA, MARCHF6, FEN1, TRAF1, HTATIP2, RALBP1, NELFA, UBA52, XIAP, POM121L12, PSMD12, NTRK1, TNF, ADORA2B, VPS37C, SKIC8, NUP98, DYNC1LI1, KIR2DL5A, CHMP2B, CCNT2, CTDP1, TAF9B, GTF2H5, ARPC2, SLK, CASP3, CXCR1, PDCD6IP, TPR, AP1M2, MYF5, PSMB10, NUP107, SLC22A12, CAPZA2, MAPK1, XRCC5, TAF1, ARIH1, RASA1, MYO5B, CASP9, PSMD4, NUP133, SH3GL2, F10, PAXIP1, CUL5, PSMD10, NPM1, ID2, RELA, PLG, TBC1D31, RAB2B, HGS, KIF5A, ARHGAP5, XPO1, ELOB, CSF2, IL6, DLG5, GP6, RAB25, BIRC3, MAP3K2, SHARPIN, RAD54B, TSG101, DAXX, RBX1, RAD52, SUPT4H1, ISX, PSMB2, LIG4, PSMD6, CDK9, PRPF19, TAF9, XRCC6, PAK3, ZBTB1, POLR2H, PSIP1, TKFC, GTF2A1, CD8B, PSMA7, CHMP4B, GTF2H4, OSBPL1A, MACROD1, PSMB11, SLC9A3, SP3, CDK7, UBB, TGM4, GTF2B, RAD50, SASH1, PSMC1, PRAMEF17, PSMA5, RHBDD3, CRCP, CD28, NCBP1, ADAMTS16, HCLS1, ITFG2, IFNK, KAT5, PSMC6, TAF7L, CNOT1, SUPT16H, GTF2A2, TAF5, PSMD8, CHMP7, TAF4B, POLR2C, ENG, PSMA2, APOBEC3A, CD244, SMPDL3B, COL6A3, PSMC2, NFKB1, HLA-A, SWSAP1, PHRF1, PPM1D, CASP7, TNFRSF8, PPP1R12B, HGF, LRRK1, DUSP8, ATP13A2, PSME4, CYP3A7, NUP58, IL10RB, NUP54, UBC, NELFCD, ANGPT2, AP2S1, TAF2, TAF1L, PSMB1, EXOC4, SYTL1, PSMD5, ZNF555, TLR4, PACS1, MICALL1, DSCAM, DCUN1D1, TEAD2, NFKBIA, ACTG1, PSMC4, CHMP2A, PSME1, GADD45G, NCBP2, AP2B1, TLR8, PSMB6, PTPN6, SMYD2, SUPV3L1, TBP, PSMB5, ZC3H14, IRAK3, POLR2L, DAB2IP, PSMD13, FADD, APOBEC3F, FURIN, TAF13, MAPK8, RAN, CHMP4A, VPS29, CEBPB, PALB2, SHPRH, SSRP1, OTUD5, SLC25A6, PSMA6, NUP93, PYCR1, CD247, SLC25A4, PSMC3, RNGTT, ZNF10, OSGIN1, RAD51, PRKCD, CYP2C8, GTF2F2, AP1S1, MAP3K14, LPAR1, RNMT, XCL1, BCL2, ANKHD1, ABI1, FYN, IDH3G, TIPE2, DFFB, ANKLE2, EXOC3L4, PSMA1, HMGA1, TNFRSF1A, COPS2, SMAD9, DACT1, DVL1, APBB3, PRKDC, LIG1, POLR2J, GTF2E2, PSMA3, NUP37, PSMD14, KIDINS220, ELL, ZNF502, POM121C, YWHAZ, RHOU, RIPK1, ARC, KHSRP, AKIRIN2, RORC, APOC3, TRAF2, POLR2K, TGM2, NUP214, TAF10, PSMD9, SUPT5H, CARMIL1, SZT2, ARF1, CRADD, ANGPTL3, IL11RA, PSMD2, TNFSF9, ZNF274, LMNB1, CHMP4C, DYNC2H1, NUP155, PAFAH2, PIM3, FAS, HCK, NEDD4L, NMT2, ERN1, MYC, CNOT4, ERCC2, CIAO2B, RCC1, ZNF177, MDM2, SEH1L, NFKBIZ, PPIA, B2M, SMAD4, NUP43, TGIF1, TLR9, RANGAP1, RORA, TAF7, PSMB9, GTF2H3, VPS37B, SGF29, FBXO22, LIMK2, HLA-DMA, CLDN7, PSMD1, VPS28, RNF7, SHKBP1, KPNB1, AP1S3, ATP6V1C1, SH3RF1, POM121, NXN, PSMD7, MARCHF5, RANBP10, NUP35, PELI1

Column: mbio.02222-23-s0006.xlsx-7guides_2treatments_raw-Guide; mbio.02222-23-s0006.xlsx-7guides_2treatments_processed-Guide
Genes (6): UHRF1, TRAF2, CXCR4, ZFP91, MARCHF5, TRAF3
